Paper: PMC6748104
Gene lists read by software from the paper's tables and supplementary files (Rummagene). Names were converted to human gene symbols, whatever the organism studied; row order is not kept.

Column: 41418_2018_192_MOESM11_ESM.xlsx-SMACH_fgsea-GeneName
Caption: performed complementary gain-of-function screens employing the CRISPR/Cas9-based SAM approach [22]. KBM7 FADD- cells expressing dCas9-VP**6**  Supplementary Table 6
Genes (231): ABLIM1 ACAD9 ACIN1 ACR ACTN4 ADAM20 ADK AKAP8 AMMECR1 ARHGEF15 ARHGEF3 ART3 ASPH ATMIN BACE1 BANP BIRC3 BMP4 CAB39 CALCR CASP10 CASP8 CCK CD1A CD63 CDH5 CDIP1 CDX2 CECR2 CENPM CH25H CLDN14 CLEC3A CLIC1 CNTN4 COBLL1 COL25A1 COLQ CPSF2 CSF1R CSNK2A1 CTBP2 CTNNA2 CTSK CTXN3 DAP3 DBNDD2 DDR1 DEFB106A DEFB107B DENND2B DES DGCR6L DMD DNAJB4 DPYSL5 DST DTNA DUSP26 DYDC2 EIF4E2 EPB41L3 EPB41L4B FADS2 FBH1 FBP2 FBXL7 FBXO9 FGFR1 FMO1 FOXP1 FXR2 G3BP2 GARNL3 GATA2 GATA3 GATA6 GCNT2 GGA3 GIMAP4 GPM6B GPR25 GPSM1 GRIK1 GSTT1 GTF2A1 H1-1 H4C9 HABP2 HDDC3 HIVEP3 HMOX2 HNRNPF HTRA4 IBSP IFNA13 IFRD1 IL33 ITPRID1 KCMF1 KCNE1 KCNJ13 KIF26A KLF7 KRT80 KRTAP19-4 LGALS14 LMNA LONRF3 LPIN1 LYSMD4 MAFF MAGEA4 MAGEB1 MAPRE2 MBD3L3 MCM7 MCMDC2 MCRIP2 ME3 MECOM MED8 MNX1 MTFR1 MTMR4 MUC4 MYH13 MYOM1 NAV2 NEK6 NFIB NKAP NKX2-1 NNT ODAD4 OLFML2A OR6M1 ORMDL2 PANK3 PARVG PCGF5 PDE1A PDE4D PEX5 PI4KA PLD4 PLEKHG5 PLS1 PMEPA1 PNMA8B POMGNT1 PRKACB PRKAG2 PRKAR1B PRKD2 PROM1 PTPN18 PTPN20 PYROXD2 QTMAN RAB30 RAPGEF4 RASGEF1A RBFOX1 RCAN1 REEP1 REG1B REP15 RFX4 RGS4 RIMS1 RNF138 RPL15 RRN3 SAMD4A SAXO4 SEM1 SEMA3B SERPINA11 SH2D3C SHOC1 SLC12A6 SLC22A10 SLC46A1 SLC5A7 SLCO5A1 SLMAP SNCA SORBS2 SRPK2 STAP2 STARD13 STAT4 STMN1 SUN1 SYBU SYNE1 SYT3 TAF9 TAPBP TAS2R3 TESPA1 THNSL2 TIA1 TMC5 TMEM207 TMT1A TNIP1 TNIP3 TNS2 TOM1 TOMM40 TP53INP2 TSPAN6 TWNK UBE2E1 UFC1 UIMC1 VGLL1 VWC2 WASHC2A WDR25 WNK3 XKR7 YJU2 ZBTB10 ZC3H12D ZFAT ZNF157 ZNF268 ZZZ3

Column: 41418_2018_192_MOESM11_ESM.xlsx-SMACL_fgsea-GeneName
Caption: performed complementary gain-of-function screens employing the CRISPR/Cas9-based SAM approach [22]. KBM7 FADD- cells expressing dCas9-VP**6**  Supplementary Table 6
Genes (91): ABLIM1 ADK ALAD ANXA10 AP3B1 ARF5 ARHGEF15 ARPP21 ATP6V1H BAG6 BEND4 BIRC2 BIRC3 BTG4 CACNB2 CATSPERZ CD1A CD52 CDH23 CELF1 CENPM CENPP CNN3 CNRIP1 CTBP2 DIO2 DMD DST EDNRB EFHD1 EIF4G2 FADS2 FAM9A FAT4 FGF4 FGF6 FRMD6 GATA2 GATA3 GATA6 GCNT1 GJA8 GLRB H4C9 HABP2 HENMT1 HMOX2 IFIT3 IKZF1 INTS3 KCNK17 KLF3 LARP6 LRRC3C MCM7 MECOM MFAP2 MICAL2 MSH4 MUTYH NARF NAT10 NAV2 NDRG4 NEK6 NUDT3 PCDH1 PIAS4 PLD3 PLEKHG5 PRKAR1B PTPN20 RECQL5 REP15 RNF14 SCRT2 SLC38A4 SLC9A3 SMARCA2 SPAG1 SPIN3 SYBU TJP3 TNPO1 TSPAN19 TSPAN6 UFC1 ZBTB10 ZBTB24 ZNF157 ZNF268

Column: 41418_2018_192_MOESM11_ESM.xlsx-TNFH_fgsea-GeneName
Caption: performed complementary gain-of-function screens employing the CRISPR/Cas9-based SAM approach [22]. KBM7 FADD- cells expressing dCas9-VP**6**  Supplementary Table 6
Genes (271): ABCG1 ACBD4 ACOT7 ACP2 ACRV1 ACSM3 ACSS2 ADK AHCYL1 AKAP19 ALG13 AMOT AMPD2 ANKRD27 APBB1 APEX1 ARHGAP28 ARHGAP31 ARMCX5 ARPP21 ASGR1 ATP6V1G1 ATXN7 AUNIP BCL2L1 BIRC2 BMP4 BMPR1B BRIX1 BSX BTAF1 C18orf54 C1QTNF7 CACNB2 CALHM3 CCDC134 CCDC149 CCDC43 CCDC63 CCDC7 CCK CCL27 CD63 CDCA7L CDH5 CDK2AP2 CELF1 CHL1 CHRNB3 CLDN10 CLK2 CLOCK CLRN1 CNRIP1 COL4A1 CPSF4 CRLS1 CRMP1 CTBP2 CUL4A DDX10 DENND2B DEPDC5 DIPK1A DMAC2 DMD DST DTNB DUSP26 ECHDC1 EGFL7 EHBP1 EIF1B EIF4G3 ELAPOR2 ELMO1 ERMAP ESRRG ETFDH EXD2 FADS2 FAM156A FASTKD1 FAT4 FBL FCGR2C FILIP1L FMN1 FMR1NB FOXJ3 FREM3 FRMD6 GALK2 GATA2 GATA3 GATA4 GATA6 GGT7 GHR GJB1 GLYATL2 GPR25 GRAMD1C GRM1 GSC HAAO HIPK3 HMOX2 HNRNPF HOMER3 HTR3A HTRA4 ICA1 IDH2 IL22RA2 IL3 IL32 IL34 IL36G IP6K1 IRF5 ITIH5 ITPA KANK1 KCNJ5 KCNK17 KLC2 KLF3 KLHL3 KRI1 KRT83 LBR LIMS1 LMO1 LPIN1 MAFF MAGEA11 MAP7 MAPT MARK2 MCM7 MEF2D MME MPC1 MRGPRF MRPL30 MS4A14 MSH4 MTA3 MTF1 MTFR1 NAIF1 NAT10 NCOR1 NEFM NGF NPFF NR1H3 NSUN4 NUDT3 OAZ3 OR5K4 OR8K3 P2RY6 P3H1 PACS2 PAK3 PARP10 PCDH1 PCLAF PIAS4 PMEPA1 POC5 POMC PRDX2 PREB PRKACB PRKAR1B PRPH2 PTPN3 PXMP4 PXT1 PYDC2 QRICH1 RANBP1 RAPGEF1 RCSD1 RDH13 REP15 RFK RFX4 RHOH RIMS1 RNF138 RNF145 RPAP3 RPL13 RPL15 RRN3 RSKR SAMD4A SFXN4 SGK1 SH2B1 SH2B2 SH3KBP1 SHC1 SHCBP1L SIPA1 SKA3 SLC11A2 SLC19A1 SLC26A8 SLC27A4 SLC30A5 SLC4A8 SLC6A2 SLC9A3 SLC9A8 SMAD4 SMIM12 SPAG16 SPATA22 SSH2 STMN1 SYBU SYNCRIP SYPL2 SYT12 TAP1 TBC1D14 TBC1D5 TBPL2 TCTA TEX35 TFEC TIGD6 TIPRL TMEM115 TNIP1 TNRC18 TOMM34 TRAPPC4 TRIP12 TRMT10A UBE2D3 UCHL5 UPP2 UTP11 VEGFA VEPH1 WARS1 WASHC2A WDR25 WDR91 WNT5A WSCD1 YY1AP1 ZBTB10 ZBTB4 ZDHHC6 ZIC4 ZNF283 ZNF3 ZNF345 ZNF362 ZNF41 ZNF490 ZNF583 ZNF620 ZNG1B

Column: 41418_2018_192_MOESM11_ESM.xlsx-TNFL_fgsea-GeneName
Caption: performed complementary gain-of-function screens employing the CRISPR/Cas9-based SAM approach [22]. KBM7 FADD- cells expressing dCas9-VP**6**  Supplementary Table 6
Genes (35): ACIN1 ASGR1 CUL4A FAM156A FGFR1 FOXJ3 FRMD6 GATA2 GATA3 GATA6 GPR25 HENMT1 KLF3 LGALS14 MARK2 NR1H3 OR5K4 PCDH1 PNMT POMC PRPH2 PTPN7 RAB40C RAPGEF1 RBM41 RTBDN SLC26A8 SLC9A3 TNIP1 TRIO VAX2 ZBTB10 ZBTB24 ZNF460 ZNF717

Column: 41418_2018_192_MOESM7_ESM.xlsx-GO_analysis_results-Genes_symbols
Caption: this ER-resident zinc transporter did not readily explain its link to the necroptosis phenotype [**2**]  Supplementary Table 2
Genes (32): ALG1 APP CCPG1 CD58 DPY19L1 EEF2 FAR1 FASN FLOT1 FTL GABARAPL2 GNG2 GOSR2 HSP90B1 HSPA5 HYOU1 MME MYOF P4HB PCM1 PDIA3 PRKAR1A RAB27A RARS2 SLC1A4 SLC33A1 SLC7A2 SOAT1 SQSTM1 TCP1 TMED10 UBE2J1

Column: 41418_2018_192_MOESM9_ESM.xlsx-KBM7fadd-_TNF50_deseq2-GeneName; 41418_2018_192_MOESM9_ESM.xlsx-KBM7fadd-_TNF10_deseq2-GeneName; 41418_2018_192_MOESM9_ESM.xlsx-KBM7fadd-_Smac5_deseq2-GeneName; 41418_2018_192_MOESM9_ESM.xlsx-KBM7fadd-_Smac1_deseq2-GeneName; 41418_2018_192_MOESM9_ESM.xlsx-KBM7wt_FASL_deseq2-GeneName; and 3 more
Caption: resistance towards cell death induction by TNFα, SMAC mimetic, TRAIL, or FASL (Supplementary Figure **4**)  Supplementary Table 4
Genes (408): CEP85 CTCF CTNNBL1 DYRK1A FLVCR1 FLVCR2 KANSL1 MED26 MTCH1 MTCH2 NBAS NFYC NIPBL NUP153 PAFAH1B1 RCC1 RHAG RHBG RHCG RPL13A RPTOR SAE1 SLC10A1 SLC10A2 SLC10A3 SLC10A4 SLC10A5 SLC10A6 SLC10A7 SLC11A1 SLC11A2 SLC12A1 SLC12A2 SLC12A3 SLC12A4 SLC12A5 SLC12A6 SLC12A7 SLC12A8 SLC12A9 SLC13A1 SLC13A2 SLC13A3 SLC13A4 SLC13A5 SLC14A1 SLC14A2 SLC15A1 SLC15A2 SLC15A3 SLC15A4 SLC15A5 SLC16A1 SLC16A10 SLC16A11 SLC16A12 SLC16A13 SLC16A14 SLC16A2 SLC16A3 SLC16A4 SLC16A5 SLC16A6 SLC16A7 SLC16A8 SLC16A9 SLC17A1 SLC17A2 SLC17A3 SLC17A4 SLC17A5 SLC17A6 SLC17A7 SLC17A8 SLC17A9 SLC18A1 SLC18A2 SLC18A3 SLC18B1 SLC19A1 SLC19A2 SLC19A3 SLC1A1 SLC1A2 SLC1A3 SLC1A4 SLC1A5 SLC1A6 SLC1A7 SLC20A1 SLC20A2 SLC22A1 SLC22A10 SLC22A11 SLC22A12 SLC22A13 SLC22A14 SLC22A15 SLC22A16 SLC22A17 SLC22A2 SLC22A23 SLC22A24 SLC22A25 SLC22A3 SLC22A31 SLC22A4 SLC22A5 SLC22A6 SLC22A7 SLC22A8 SLC22A9 SLC23A1 SLC23A2 SLC23A3 SLC24A1 SLC24A2 SLC24A3 SLC24A4 SLC24A5 SLC25A1 SLC25A10 SLC25A11 SLC25A12 SLC25A13 SLC25A14 SLC25A15 SLC25A16 SLC25A17 SLC25A18 SLC25A19 SLC25A2 SLC25A20 SLC25A21 SLC25A22 SLC25A23 SLC25A24 SLC25A25 SLC25A26 SLC25A27 SLC25A28 SLC25A29 SLC25A3 SLC25A30 SLC25A31 SLC25A32 SLC25A33 SLC25A34 SLC25A35 SLC25A36 SLC25A37 SLC25A38 SLC25A39 SLC25A4 SLC25A40 SLC25A41 SLC25A42 SLC25A43 SLC25A44 SLC25A45 SLC25A46 SLC25A47 SLC25A48 SLC25A5 SLC25A51 SLC25A52 SLC25A53 SLC25A6 SLC26A1 SLC26A11 SLC26A2 SLC26A3 SLC26A4 SLC26A5 SLC26A6 SLC26A7 SLC26A8 SLC26A9 SLC27A1 SLC27A2 SLC27A3 SLC27A4 SLC27A5 SLC27A6 SLC28A1 SLC28A2 SLC28A3 SLC29A1 SLC29A2 SLC29A3 SLC29A4 SLC2A1 SLC2A10 SLC2A11 SLC2A12 SLC2A13 SLC2A14 SLC2A2 SLC2A3 SLC2A4 SLC2A5 SLC2A6 SLC2A7 SLC2A8 SLC2A9 SLC30A1 SLC30A10 SLC30A2 SLC30A3 SLC30A4 SLC30A5 SLC30A6 SLC30A7 SLC30A8 SLC30A9 SLC31A1 SLC31A2 SLC32A1 SLC33A1 SLC34A1 SLC34A2 SLC34A3 SLC35A1 SLC35A2 SLC35A3 SLC35A4 SLC35A5 SLC35B1 SLC35B2 SLC35B3 SLC35B4 SLC35C1 SLC35D1 SLC35D2 SLC35D3 SLC35E1 SLC35E2B SLC35E3 SLC35E4 SLC35F1 SLC35F2 SLC35F3 SLC35F4 SLC35F5 SLC35F6 SLC35G1 SLC35G2 SLC35G3 SLC35G4 SLC35G5 SLC35G6 SLC35H1 SLC36A1 SLC36A2 SLC36A3 SLC36A4 SLC37A1 SLC37A2 SLC37A3 SLC37A4 SLC38A1 SLC38A10 SLC38A11 SLC38A2 SLC38A3 SLC38A4 SLC38A5 SLC38A6 SLC38A7 SLC38A8 SLC38A9 SLC39A1 SLC39A10 SLC39A11 SLC39A12 SLC39A13 SLC39A14 SLC39A2 SLC39A3 SLC39A4 SLC39A5 SLC39A6 SLC39A7 SLC39A8 SLC39A9 SLC3A1 SLC3A2 SLC40A1 SLC41A1 SLC41A2 SLC41A3 SLC43A1 SLC43A2 SLC43A3 SLC44A1 SLC44A2 SLC44A3 SLC44A4 SLC44A5 SLC45A1 SLC45A2 SLC45A3 SLC45A4 SLC46A1 SLC46A2 SLC46A3 SLC47A1 SLC47A2 SLC48A1 SLC49A3 SLC49A4 SLC4A1 SLC4A10 SLC4A11 SLC4A2 SLC4A3 SLC4A4 SLC4A5 SLC4A7 SLC4A8 SLC4A9 SLC50A1 SLC51A SLC51B SLC52A1 SLC52A2 SLC52A3 SLC5A1 SLC5A10 SLC5A11 SLC5A12 SLC5A2 SLC5A3 SLC5A4 SLC5A5 SLC5A6 SLC5A7 SLC5A8 SLC5A9 SLC67A1 SLC6A1 SLC6A11 SLC6A12 SLC6A13 SLC6A14 SLC6A15 SLC6A16 SLC6A17 SLC6A18 SLC6A19 SLC6A2 SLC6A20 SLC6A3 SLC6A4 SLC6A5 SLC6A6 SLC6A7 SLC6A8 SLC6A9 SLC7A1 SLC7A10 SLC7A11 SLC7A13 SLC7A14 SLC7A2 SLC7A3 SLC7A4 SLC7A5 SLC7A6 SLC7A7 SLC7A8 SLC7A9 SLC8A1 SLC8A2 SLC8A3 SLC8B1 SLC9A1 SLC9A2 SLC9A3 SLC9A4 SLC9A5 SLC9A6 SLC9A7 SLC9A8 SLC9A9 SLC9B1 SLC9B2 SLC9C1 SLC9C2 SLCO1A2 SLCO1B1 SLCO1B3 SLCO1C1 SLCO2A1 SLCO2B1 SLCO3A1 SLCO4A1 SLCO4C1 SLCO5A1 SLCO6A1 SRBD1 U2AF2 UCP1 UCP2 UCP3 URI1 VMP1 VPS13D

Column: 41418_2018_192_MOESM9_ESM.xlsx-KBM7fadd-_TNF50_fgsea-GeneName
Caption: resistance towards cell death induction by TNFα, SMAC mimetic, TRAIL, or FASL (Supplementary Figure **4**)  Supplementary Table 4
Genes (54): KANSL1 RCC1 SLC11A1 SLC12A3 SLC13A1 SLC16A12 SLC16A2 SLC17A4 SLC17A5 SLC17A8 SLC19A1 SLC22A1 SLC22A15 SLC22A23 SLC22A31 SLC24A3 SLC25A14 SLC25A2 SLC25A20 SLC25A24 SLC25A31 SLC25A34 SLC25A45 SLC25A51 SLC2A10 SLC30A1 SLC34A3 SLC35B3 SLC35E1 SLC35F2 SLC35F3 SLC35F6 SLC36A1 SLC37A1 SLC38A5 SLC39A11 SLC39A6 SLC39A7 SLC41A2 SLC41A3 SLC44A1 SLC45A4 SLC46A2 SLC48A1 SLC49A3 SLC52A2 SLC52A3 SLC5A1 SLC5A2 SLC67A1 SLC6A11 SLC7A3 SLC9A6 SLC9A8

Column: 41418_2018_192_MOESM9_ESM.xlsx-KBM7fadd-_TNF10_fgsea-GeneName
Caption: resistance towards cell death induction by TNFα, SMAC mimetic, TRAIL, or FASL (Supplementary Figure **4**)  Supplementary Table 4
Genes (53): DYRK1A FLVCR1 KANSL1 RCC1 SLC11A1 SLC16A12 SLC16A3 SLC17A1 SLC17A2 SLC17A4 SLC18A3 SLC1A3 SLC22A1 SLC22A31 SLC24A1 SLC24A5 SLC25A14 SLC25A18 SLC25A31 SLC25A38 SLC25A45 SLC25A51 SLC26A1 SLC26A5 SLC2A5 SLC32A1 SLC34A3 SLC35B3 SLC35E1 SLC35F2 SLC35F3 SLC36A1 SLC39A11 SLC39A3 SLC39A7 SLC41A3 SLC43A2 SLC44A2 SLC44A5 SLC46A2 SLC49A3 SLC4A5 SLC4A8 SLC52A2 SLC52A3 SLC5A12 SLC5A2 SLC67A1 SLC6A17 SLC6A19 SLC9A6 SLCO1B1 SLCO1B3

Column: 41418_2018_192_MOESM9_ESM.xlsx-KBM7fadd-_Smac5_fgsea-GeneName
Caption: resistance towards cell death induction by TNFα, SMAC mimetic, TRAIL, or FASL (Supplementary Figure **4**)  Supplementary Table 4
Genes (82): DYRK1A KANSL1 SLC10A1 SLC10A3 SLC10A4 SLC16A12 SLC16A14 SLC16A2 SLC16A5 SLC17A1 SLC17A2 SLC17A3 SLC17A4 SLC17A6 SLC17A7 SLC18A3 SLC1A7 SLC20A2 SLC22A6 SLC22A8 SLC23A2 SLC25A1 SLC25A22 SLC25A29 SLC25A31 SLC25A34 SLC25A39 SLC25A45 SLC25A47 SLC25A5 SLC25A51 SLC25A53 SLC25A6 SLC26A4 SLC26A5 SLC27A5 SLC2A2 SLC2A4 SLC2A5 SLC2A8 SLC30A10 SLC34A3 SLC35A1 SLC35B1 SLC35B3 SLC35C1 SLC35D2 SLC35G2 SLC35G4 SLC36A1 SLC37A2 SLC37A3 SLC38A5 SLC39A7 SLC44A5 SLC45A1 SLC45A3 SLC46A2 SLC46A3 SLC48A1 SLC4A2 SLC4A4 SLC4A7 SLC51B SLC52A3 SLC5A3 SLC5A6 SLC5A8 SLC5A9 SLC6A17 SLC6A20 SLC6A6 SLC7A1 SLC7A5 SLC7A8 SLC8A1 SLC9A2 SLC9A6 SLC9A8 SLCO1A2 SLCO5A1 SRBD1

Column: 41418_2018_192_MOESM9_ESM.xlsx-KBM7fadd-_Smac1_fgsea-GeneName
Caption: resistance towards cell death induction by TNFα, SMAC mimetic, TRAIL, or FASL (Supplementary Figure **4**)  Supplementary Table 4
Genes (43): KANSL1 SLC10A3 SLC16A5 SLC17A4 SLC17A7 SLC18A3 SLC1A4 SLC22A8 SLC24A3 SLC25A1 SLC25A14 SLC25A18 SLC25A19 SLC25A45 SLC25A47 SLC25A51 SLC25A6 SLC27A4 SLC2A5 SLC35A1 SLC35A3 SLC35B3 SLC35B4 SLC35G2 SLC35G4 SLC37A2 SLC38A5 SLC39A11 SLC39A7 SLC39A9 SLC3A2 SLC41A3 SLC46A2 SLC48A1 SLC49A3 SLC4A7 SLC4A8 SLC5A6 SLC6A17 SLC7A5 SLC7A8 SLC8A1 SLC9A6

Column: 41418_2018_192_MOESM9_ESM.xlsx-KBM7wt_FASL_fgsea-GeneName
Caption: resistance towards cell death induction by TNFα, SMAC mimetic, TRAIL, or FASL (Supplementary Figure **4**)  Supplementary Table 4
Genes (178): CEP85 CTCF CTNNBL1 MTCH2 NFYC NIPBL PAFAH1B1 RCC1 RHBG SLC10A2 SLC10A3 SLC10A5 SLC11A2 SLC12A3 SLC12A6 SLC13A1 SLC13A2 SLC13A5 SLC15A2 SLC15A3 SLC16A1 SLC16A11 SLC16A12 SLC16A13 SLC16A4 SLC16A7 SLC16A8 SLC17A2 SLC17A3 SLC17A6 SLC17A9 SLC18A1 SLC18B1 SLC19A1 SLC19A3 SLC1A4 SLC1A6 SLC20A1 SLC22A1 SLC22A10 SLC22A11 SLC22A12 SLC22A13 SLC22A17 SLC22A2 SLC22A23 SLC22A25 SLC22A4 SLC22A6 SLC22A8 SLC23A1 SLC23A2 SLC23A3 SLC24A1 SLC24A3 SLC25A10 SLC25A13 SLC25A14 SLC25A15 SLC25A2 SLC25A21 SLC25A25 SLC25A26 SLC25A27 SLC25A3 SLC25A32 SLC25A33 SLC25A34 SLC25A35 SLC25A38 SLC25A4 SLC25A40 SLC25A41 SLC25A44 SLC25A45 SLC25A46 SLC26A3 SLC26A7 SLC26A9 SLC27A1 SLC27A2 SLC27A3 SLC27A4 SLC27A5 SLC27A6 SLC28A1 SLC29A1 SLC29A2 SLC29A3 SLC29A4 SLC2A12 SLC2A3 SLC2A5 SLC2A6 SLC2A8 SLC30A1 SLC30A10 SLC30A3 SLC30A4 SLC30A6 SLC30A7 SLC30A8 SLC30A9 SLC31A1 SLC34A2 SLC35A1 SLC35A4 SLC35B1 SLC35B4 SLC35C1 SLC35D2 SLC35D3 SLC35E2B SLC35E3 SLC35F1 SLC35F2 SLC35F4 SLC35F5 SLC35G1 SLC35G3 SLC36A3 SLC37A4 SLC38A1 SLC38A8 SLC38A9 SLC39A1 SLC39A10 SLC39A12 SLC39A13 SLC39A4 SLC39A6 SLC39A7 SLC39A9 SLC3A2 SLC40A1 SLC43A2 SLC44A2 SLC46A1 SLC46A2 SLC47A1 SLC48A1 SLC49A4 SLC4A10 SLC4A11 SLC4A7 SLC4A9 SLC51A SLC51B SLC52A3 SLC5A1 SLC5A12 SLC5A8 SLC5A9 SLC6A11 SLC6A16 SLC6A17 SLC6A19 SLC6A20 SLC6A6 SLC6A8 SLC7A1 SLC7A2 SLC7A3 SLC7A5 SLC7A7 SLC7A9 SLC8A3 SLC9A4 SLC9A8 SLC9A9 SLC9B1 SLC9C1 SLC9C2 SLCO2B1 SLCO4C1 SRBD1 U2AF2 URI1

Column: 41418_2018_192_MOESM9_ESM.xlsx-HAP1_TRAIL_fgsea-GeneName
Caption: resistance towards cell death induction by TNFα, SMAC mimetic, TRAIL, or FASL (Supplementary Figure **4**)  Supplementary Table 4
Genes (23): MED26 SLC17A8 SLC19A3 SLC1A6 SLC24A5 SLC25A34 SLC25A4 SLC25A42 SLC25A53 SLC27A1 SLC27A5 SLC28A1 SLC30A4 SLC35E1 SLC39A3 SLC41A3 SLC44A2 SLC51A SLC51B SLC5A3 SLC7A10 SLC7A9 SLC9B2

Column: 41418_2018_192_MOESM9_ESM.xlsx-HAP1_TNF_fgsea-GeneName
Caption: resistance towards cell death induction by TNFα, SMAC mimetic, TRAIL, or FASL (Supplementary Figure **4**)  Supplementary Table 4
Genes (6): MED26 SLC35A1 SLC39A7 SLC5A10 SLC7A10 SLC7A9

Column: 41418_2018_192_MOESM8_ESM.xlsx-KO_sgRNA_sequences-Target_Gene
Caption: CRISPR/Cas9-based knockout cell line generation was performed using pX**3**  Supplementary Table 3
Genes (11): FADD LAMTOR1 MLKL PCBP2 RIPK1 RIPK3 SLC39A7 SP1 SP3 TNFRSF1A TNFRSF1B

Column: 41418_2018_192_MOESM6_ESM.xlsx-TRAIL_100ngml-genesymbol
Caption: by haploid genetic screening, KBM7 FADD- cells were mutagenized with a retroviral gene-trap vector [**1**]  Supplementary Table 1
Genes (669): ABCA10 ABCC5 ABHD3 ABITRAM ACADL ACTA2 ADAM11 ADGRG1 ADGRG3 AHI1 AHRR AIMP1 AMN1 ANGPT1 ANGPT2 ANKRD11 ANKRD55 ANP32B AP3B1 APOC4 AREL1 ARFIP1 ARHGAP22 ARHGAP23 ARHGAP9 ARHGDIB ARHGEF6 ARID5B ARL16 ARL6IP5 ARPC1B ARPC5L ARRB1 ARSG ART3 ATAD2B ATP10A ATP13A3 ATP8B4 ATP9A ATXN7L1 AUH BAG1 BANK1 BAZ2B BBS2 BBX BCAS3 BCKDHA BCKDK BCL2 BCL2L1 BCL2L13 BIK BIN2 BIRC6 BMP2K BRIX1 BTAF1 C12orf60 C12orf76 C15orf61 C8orf44-SGK3 CA6 CAGE1 CANX CAPNS1 CARS1 CASK CASP3 CASP8 CASS4 CATIP CBFA2T3 CBLB CBLC CBX3 CCDC146 CCDC170 CCDC18 CCDC22 CCDC47 CCDC97 CCM2 CCNB1IP1 CCNO CCNY CCPG1 CD163L1 CD19 CD2AP CD52 CD86 CDC14A CDC34 CDC42SE1 CDKAL1 CDRT4 CELF2 CEP112 CEP295 CEP41 CEP70 CERS6 CETP CFAP298 CHMP3 CHST11 CHSY1 CLN3 CMTM4 CNOT8 COG5 COL11A2 COL23A1 COMT CPT1A CRADD CRAMP1 CREB1 CREB3L4 CRIPT CRYBG3 CTDSP1 CTDSP2 CTNNA2 CTNNBIP1 CTNND1 CUX1 CXorf38 CYB5B CYP1A1 CYP27B1 CYRIA DAB2 DAPK1 DCBLD1 DDI2 DDX39A DDX39B DENND10 DEPTOR DIAPH1 DIS3L2 DLC1 DLG2 DLGAP1 DMXL2 DNAJB12 DNAJB4 DNAJC24 DNM1 DNMT3L DOCK8 DOP1B DPY19L3 DPYD DRC8 DST EBAG9 EBF1 EFCAB5 EHD1 EHMT1 EIF2A EIF4G3 ELF1 ELF4 ELOC EML2 ENO1 EPB41 EPS8L3 ERF ERG ERLIN1 ERLIN2 ESPN ESYT1 ETNK1 ETV6 EVI2A EVI2B EVL EXD3 EXPH5 EYS EZR F2RL1 FADD FADS2 FAM53B FAM78A FAS FBXL17 FBXW10 FCHO2 FGD2 FGD4 FGF6 FILIP1L FKBP1A FKBP5 FNBP1 FOXN3 FOXO6 FOXR1 FRY FTO FUCA2 FURIN GAA GAB2 GAB3 GALNT13 GALNT17 GALNT2 GAS7 GATAD2A GBE1 GCHFR GCNT2 GGNBP2 GGT1 GGT5 GLIPR1 GLIS1 GMDS GNA12 GNAQ GNB4 GPANK1 GPR108 GPR173 GPR35 GPR63 GPSM3 GRAMD4 GRIK1 GRM7 GTPBP3 HCK HECTD1 HECW2 HEXA HGD HIGD2A HIP1 HIPK3 HK2 HMMR HNRNPH1 HOXC10 HPS4 HPS5 IFFO2 IFI44 IFITM1 IGF2BP2 IL1RAP IL2RG INKA1 INPP5A INPP5F IPCEF1 IPO5 IRAK4 IRF5 ISG20L2 ITGA11 ITGA2 ITGA6 ITGB2 ITPKB JMJD1C KATNB1 KCNB2 KCNE3 KCNH7 KCNK6 KCNN4 KCNQ1 KCNQ4 KDM4C KDM6A KHDC1 KHDRBS2 KIF3C KLHL1 KLLN KNTC1 KSR2 LAPTM4A LAT2 LCP1 LDB1 LDLRAD4 LGMN LIG3 LIPC LMNB1 LMNB2 LNPEP LPAR5 LPIN2 LRP1B LRTOMT LSAMP LUC7L2 M1AP MALT1 MAML2 MAML3 MAP2K3 MARK3 MBP MCEMP1 MCM3AP MCM9 MED27 MEF2C MEGF10 MESP1 METAP1D MGAT1 MGME1 MLLT11 MLST8 MOB1B MOB3A MORF4L2 MORN3 MPLKIP MPZ MRAP2 MRPL53 MTHFD1 MTRES1 MUTYH MYO18A MYO1F NAA60 NAGA NAIF1 NAIP NAPRT NBAS NBR1 NEGR1 NEK11 NEK8 NEMF NF1 NFYC NIBAN2 NKX2-2 NLGN3 NOA1 NPR3 NR1D1 NR1H3 NR6A1 NRAP NRN1 NSD1 NSMAF NSMCE1 NT5C2 NTSR1 NUDT1 NUP210 NXN NYX OARD1 OAZ2 OPHN1 OTOGL OTUD7A P2RY14 P2RY6 PAPOLG PAQR5 PARL PATZ1 PAWR PBK PBLD PCCA PCF11 PCLAF PDE7A PEDS1 PEDS1-UBE2V1 PELO PEX14 PGAP1 PGS1 PHF6 PHF7 PHKB PHKG2 PI4KA PIK3CG PIK3R5 PIR PLCH1 PLD6 PLEKHO1 PNN PNPLA7 PODXL PPIL1 PPIL3 PPP1R10 PPP2R5C PPP3CA PPP6R1 PRAG1 PRDM10 PRDM15 PREX1 PRKAR1B PRKCB PRKCE PRKCH PRKCQ PRKN PRPSAP2 PRR14L PRSS57 PRUNE2 PSMA8 PSMC2 PSMD14 PTDSS1 PTK2B PTPN4 PTPRC PUS3 PXMP4 QPCTL QTRT1 RAB21 RAB31 RAP1GAP2 RAPGEF6 RARS2 RASAL2 RBKS RBM10 RBM17 RBM28 RBM34 RCBTB1 RCOR2 RCSD1 RELT REXO4 RFX2 RGS10 RGS18 RGS19 RHEX RHOH RIMOC1 RMDN1 RNASET2 RNF103 RNF103-CHMP3 RNF122 RNF130 RNF14 RNF170 RNF38 RNF40 RP1L1 RPF2 RPS27A RREB1 RSAD2 RSPH9 RUNX1 RWDD1 S100Z SAMSN1 SAMTOR SBNO2 SCAMP2 SDCCAG8 SELPLG SENP3 SERHL2 SERPINF1 SETBP1 SF3A3 SH2B3 SH3KBP1 SHH SIPA1 SIPA1L1 SIPA1L3 SIX5 SKAP2 SLC11A2 SLC12A6 SLC25A43 SLC27A1 SLC27A5 SLC38A5 SLC43A1 SLC43A3 SLC48A1 SLC7A11 SLU7 SMAD3 SMIM3 SMUG1 SMYD3 SNX22 SORL1 SORT1 SPACA9 SPATA13 SPG21 SPN SPOP SPOPL SPRN SPTBN1 SRA1 SRP72 SSBP2 SSH2 ST3GAL1 ST3GAL3 ST3GAL6 STAT3 STK10 STK3 STK4 STN1 STXBP5L SUFU SUPT5H SUSD1 SVIP SWAP70 SYNPO2L TAOK3 TBC1D14 TBC1D15 TBC1D22A TBC1D2B TCEA3 TCEANC2 TCERG1 TDRD9 TEC TERF2 TEX14 TFDP2 THAP1 THAP4 THAP8 THAP9 THEM6 THRA THSD7A TIPE2 TIPIN TK2 TM9SF2 TMCO1 TMED5 TMEM140 TMEM156 TMEM167B TMEM203 TMEM248 TMEM45B TMT1A TMTC2 TNFRSF10A TNFRSF10D TNFRSF1A TNPO2 TOM1 TOP3B TOR1B TOX TP53 TRABD2A TRAK2 TRAP1 TRIM33 TRIM69 TRIM71 TRIO TRIP12 TSC22D1 TSHZ1 TUBA1B TVP23C-CDRT4 TXK TXNDC15 TXNRD2 U2SURP UBA7 UBAP2L UBASH3B UBE2E1 UBE2H UBE2V1 UBL7 UCK2 UHRF2 ULK4 UNK UPB1 USF1 USP10 USP35 USP39 UTP18 UTRN VAV1 VCF2 VHL VMP1 VPS16 VPS53 VSIR WAS WBP2NL WDFY4 WDR89 WIPF1 WIPF2 WRAP53 WT1 WWC3 XIAP XPO7 XXYLT1 XYLT1 ZBTB35 ZBTB37 ZBTB7C ZC3H4 ZC3HAV1 ZCCHC7 ZCCHC8 ZDHHC14 ZMYM1 ZMYND8 ZNF185 ZNF217 ZNF384 ZNF438 ZNF445 ZNF512B ZNF516 ZNF521 ZNF628 ZNF652 ZNF688 ZNF689 ZNRF1 ZNRF3

Column: 41418_2018_192_MOESM6_ESM.xlsx-FASL_250_ngml-genesymbol
Caption: by haploid genetic screening, KBM7 FADD- cells were mutagenized with a retroviral gene-trap vector [**1**]  Supplementary Table 1
Genes (447): ABCA10 ABCC5 ABL2 ACTA2 ACTN4 ADAMTS2 ADAMTS3 ADGRE1 ADGRG3 ADK AEBP2 AHI1 AHNAK AKAP13 ALDH1A3 AMPD3 ANGPT1 ANKRD13A ANKRD22 ANKRD44 ANKRD55 ANKS1A AOAH AP4B1 AP4E1 APBB1IP APOL6 ARFGEF2 ARHGAP15 ARHGAP22 ARHGAP4 ARHGAP42 ARHGEF3 ARL6IP6 ARSD ASB13 ASIP ATF7IP ATP8B4 BBC3 BIK BIN2 BIN3 BIRC6 BIVM-ERCC5 BLTP3A BNIP3L BRD2 BTBD19 BTBD3 BTK C1orf216 C8orf44-SGK3 CADPS CASP2 CASP8 CBLC CBY3 CCDC121 CCDC146 CCDC170 CCDC22 CCNY CCR10 CD2AP CDC42EP4 CDKAL1 CDKL4 CDRT4 CELF2 CEP76 CERS6 CHD3 CHD9 CHN2 CHRDL1 CHRM3 CHST11 CHST12 CLEC16A CLIC4 CLN3 CLTCL1 CMBL CMC4 CMSS1 CNBD1 CNOT6 COMT CORO7 CORO7-PAM16 CPT1A CRAMP1 CREB1 CSK CTF1 CUL4B CXorf38 CXorf58 CYRIA DCAF12 DCBLD1 DENND10 DGKH DGLUCY DIS3L2 DLC1 DLX3 DMXL2 DNM3 DOCK11 DOCK8 DOP1B DPH1 DPP4 DSC2 DUSP3 DUSP6 DYM E2F2 ECH1 EFR3A EGFL7 EML2 ERCC5 ERLIN1 ETFA ETV6 EVL EXD3 EXTL2 EZR FADD FADS2 FAR2 FARS2 FAS FASTKD4 FBXW10 FEM1B FGD4 FGF6 FLNB FMNL1 FNBP1 FNIP1 FRY FTO FYB1 GALNT13 GBE1 GCNT2 GIPC3 GLB1L GLIPR1 GLIPR1L2 GNA12 GNAQ GNB4 GPANK1 GRIK1 GRK7 GTPBP3 HIRIP3 HIVEP3 HOMER2 IDE IFIT3 IGDCC3 IL15RA IL21R IL4R ILRUN IMP3 INKA1 INO80E INPP5A INPP5D INSR IRF3 ITPKB JADE1 JARID2 JMJD1C KANK1 KBTBD8 KCNJ6 KCNN4 KCNQ5 KIAA0232 KIF25 KLHL15 KLLN LAP3 LAPTM5 LAT2 LCP1 LDLRAD2 LGALS9 LIPC LNPEP LPCAT4 LPXN LRP1B LRRC27 LSR MAB21L1 MAD1L1 MAGEF1 MALRD1 MAML3 MAP2K3 MAP3K21 MAP3K8 MBP MCFD2 MCPH1 MDH2 MDM2 MED12L MED27 MEF2C MESD METAP1 METTL5 MGME1 MGP MGRN1 MIB1 MIDN MMD MORN3 MSH3 MSI2 MTBP MTCP1 MTM1 MUTYH MYO1D MYO1F NAB2 NAIP NBAS NBPF3 NBR1 NCF4 NCK2 NF1 NFYC NIBAN2 NIM1K NKAIN1 NLGN3 NNT NOA1 NOL4L NOS3 NR5A2 NRROS NT5C3A NTM NTSR1 NUDT1 NUMA1 OSBPL6 OVCA2 P2RY14 PACS2 PAQR5 PARP16 PDE4B PDE4D PDLIM2 PDSS1 PEX14 PGGHG PHF21A PIAS1 PIGB PIK3CD PIK3R6 PKM PLA2G6 PLCH1 PLD6 PLEKHA2 PLXND1 PNPLA7 POFUT3 POLR2B POU1F1 PPA2 PPAT PPM1F PPP3CB PPP3R1 PRKG1 PRPSAP2 PRR5L PRSS57 PRTFDC1 PRUNE2 PSIP1 PSMD14 PTPN13 PTPRCAP PTPRD RAB21 RAB7A RAC2 RAD51D RASSF5 RBM4B RCBTB2 RGS18 RHOT2 RMDN1 RNF138 ROBO2 RORB RP1L1 RPTOR RREB1 RRN3 RSBN1 RUNX1 SATB2 SBF2 SCPEP1 SDCCAG8 SDHAF3 SELPLG SEMA6B SEMA7A SERPINE2 SETBP1 SETD5 SGK3 SH3KBP1 SH3PXD2A SH3RF3 SHH SIK3 SIX3 SLC12A6 SLC1A3 SLC1A5 SLC37A4 SLC38A10 SLC39A7 SLC48A1 SLU7 SMARCA4 SMCR8 SMG6 SMYD3 SNAP29 SPCS1 SPIN4 SPN SPTBN1 SPTLC2 SRBD1 SSH1 SSH2 ST3GAL1 ST3GAL3 ST3GAL6 ST7L STAU2 STON2 TALDO1 TBC1D1 TBC1D2B TBKBP1 TBX10 TCEANC2 TCF7L2 TEC TESC TFEB TFPI TGIF1 THAP1 THEM6 THSD7A THSD7B TIPIN TLR9 TM9SF2 TMA7 TMEM167B TMEM217 TMEM222 TMEM65 TMEM69 TMEM9B TNFRSF10B TNRC6C TOX TP53BP2 TRIM41 TRIM9 TRIP4 TRPS1 TSPOAP1 TTF1 TVP23C-CDRT4 TXNDC15 UBASH3B UBE2L3 UBXN6 UNC79 USP45 UTRN VAT1 VAV3 VMP1 VPS52 VSIR WBP1L WDR89 WHAMM WT1 WWP2 XIAP XYLT1 YTHDC2 ZBTB7C ZC3H12D ZC3HAV1 ZDHHC14 ZFAND6 ZFYVE19 ZMAT4 ZMPSTE24 ZNF114 ZNF160 ZNF445 ZNF462 ZNF512B ZNF516 ZNF521 ZNF689 ZNF710 ZNF780A ZNRF3
